Paper: PMC11157456
Source: Rummagene, which extracts columns of genes from supplementary tables. Genes are given as human symbols even where the study used another organism, and not in the table's order.

Column: DataSheet_1.docx-7-Unnamed_0
Genes (11): IL6, IL10, CCL2, IL17A, IL1B, IL15, IL2, CXCL10, IL13, IL4, IL6R
